Paper: PMC10645151
Source: Rummagene, which extracts columns of genes from supplementary tables. Genes are given as human symbols even where the study used another organism, and not in the table's order.

Column: Table_2.XLS-Sheet1-Unnamed_2
Caption: Click here for additional data file
Genes (24): LDLR VKORC1 SERPINC1 CYP2D6 POLG HLA-B HPRT1 DPYD NAGS PROC HLA-A F2 G6PD TPMT CYP2C9 UGT1A1 PROS1 CYP2B6 CFTR SLCO1B1 CYP3A5 IFNL3 CYP2C19 F5
